Paper: PMC11150407 (part 10 of 37)
Gene lists read by software from the paper's tables and supplementary files (Rummagene). Names were converted to human gene symbols, whatever the organism studied; row order is not kept.

Column: 41467_2024_48953_MOESM6_ESM.xlsx-Table_S3-3-Unnamed_75
Genes (92): ABCC9, ADAMTS4, ADIPOQ, ANGPT1, ANGPT2, APAF1, APOE, ARG2, ATF4, BCL10, BCL2, CAMK4, CASP10, CASP6, CCL4, CCL7, CD28, CDK1, CDK4, CYCS, DDR2, DRD1, EDNRB, EIF4E, ENO1, ERBB2, FASLG, FCAR, FCGR2A, FGF1, FGF2, FLT1, GATA1, GATA3, GNA14, GSK3B, HAVCR1, HIF1A, HLA-DQA1, HSD11B1, HTT, ID1, IL12B, IL18, IL21, IL6, JAK1, JAK2, KLK1, KLRC1, LEPR, LETM1, LHCGR, LIF, MAP2K7, MAPK1, MAPK3, MAPK8, MEN1, MMP9, MTOR, NCK1, NCK2, NOTCH1, NRF1, NRG1, NTRK1, OPA1, OTOF, PATJ, PDGFB, PHOX2A, PIM2, PLAU, PLCG1, PRPH2, PTPRK, REST, RPS6KA2, RTN3, SHH, SKP2, SLC6A4, SMARCD1, SPTAN1, SRC, STAT3, STAT5A, STC2, TCF7L2, TGFA, TYK2

Column: 41467_2024_48953_MOESM6_ESM.xlsx-Table_S3-3-Unnamed_76
Genes (87): ADIPOQ, ADRB3, AGER, ATM, ATR, AXIN1, BCL2, BID, BMI1, C5, CASP7, CAV1, CCL2, CCL5, CD44, CD59, CDKN1B, CNR1, CTNNB1, CTSL, CYCS, DRD2, DUSP1, ELN, ENO2, EP300, ERBB3, ERBB4, FADD, FBXO5, FGF1, FLT1, FNIP1, FOS, FYN, GAD2, GATA6, GLG1, GLI2, GNA11, GNA15, GNAI2, HIF1A, HTR7, IL12A, IL27, IL6, JAK2, KRT18, LCK, LTBP1, MALT1, MAP2K6, MAPK8, MCL1, MLH1, MLST8, MMP2, MMP9, MYLK, NFKBIA, NOTCH2, PDGFD, PIM1, PPARA, PPARG, PTEN, PTGIR, PTK2B, RET, SERPINA3, SHC1, SLC4A4, SMARCD2, SOS1, STAT3, STAT4, STAT5A, TACR1, TGFA, TGFBR1, TLR7, TNFSF10, TYK2, VAV1, ZEB2, ZNF513

Column: 41467_2024_48953_MOESM6_ESM.xlsx-Table_S3-3-Unnamed_77
Genes (76): ADIPOR2, AGER, AXIN1, BCL2, BGLAP, BID, BMP4, BRAF, C5, CALD1, CASP10, CASP3, CCL3, CDK4, CDKN1A, CDKN2D, CFD, CXCL8, CXCR4, CYCS, DDR1, DRD3, DVL1, EIF4E, EIF4EBP2, F2, F3, FGF2, FOS, FYN, GNAI3, GNRH1, GSK3B, HIF1A, IL18, IL18RAP, IL2RB, IL33, ING1, IRF4, IRS1, ITPR1, MAP2, MAP2K7, MAPK1, MAPK3, MAPT, MERTK, MMP2, MT-CO1, MYOCD, NME1, NPPA, PARP1, PDPK1, PLCG1, PRL, PTEN, PTGER4, RORA, RPLP1, SEMA7A, SHH, SIRT1, SOS1, SRC, STAT1, STAT3, STAT5A, TAF4, TGFA, TGFBR2, TGM2, TLR5, TNFRSF13B, VEGFD

Column: 41467_2024_48953_MOESM6_ESM.xlsx-Table_S3-3-Unnamed_78
Genes (83): ABCB1, ADM, ALB, ANGPT1, BMI1, BRAF, BRCA1, CASP4, CASP8, CD40, CD40LG, CD55, CDK2, CDKN2A, CTNNB1, CXCL9, CXCR5, DDR1, DPP4, ERBB2, F2, F3, FASLG, FGF1, FLT1, FLT4, FSTL3, GAD1, GAPDH, GAS6, GNA11, GNA14, GSK3B, HIF1A, HRAS, ICAM1, IGF1R, IL18, IL18RAP, INS, IRS2, JAK1, JAK2, JAK3, KL, MAP2K7, MAPK1, MAPK3, MAPK8, MAPK9, MCL1, MMP9, MRC1, MTOR, MYRIP, NGF, NOS2, NPPB, OPRK1, PAFAH1B1, PARP1, PAWR, PENK, PTGS2, PTMA, RAB4A, RAC1, RBPJ, SHC1, SIRT2, SMARCC1, SMARCD3, SOS1, STAT1, STK11, TAC1, TIMP3, TLR3, TNFRSF12A, TNFRSF9, VAV1, VEGFA, VKORC1

Column: 41467_2024_48953_MOESM6_ESM.xlsx-Table_S3-3-Unnamed_79
Genes (83): ABCB1, ADRB1, ANKRD1, BCL2, BMP2, BRAF, BRCA1, CASP5, CAV2, CCL2, CCR2, CD40, CDKN2B, CDKN2C, CNR2, COL3A1, CTLA4, CTNNB1, CX3CL1, CXCR1, DEPTOR, DMBT1, EDNRA, F13A1, F3, FGF2, FOXM1, GATA6, GCGR, GFRA1, GIP, GLI1, GNA15, GSK3B, GUCY2D, HCRT, HK2, HRAS, IFNG, IL1A, IL6R, IRS1, JAK1, JAK2, LIPE, MALT1, MAP2K7, MAPK1, MAPK3, MAPK9, MTOR, NOS1, NPAT, NR3C1, OTX2, P2RX7, PDGFC, PDX1, PGRMC1, PLCB1, PRDX4, RAC1, RICTOR, RNASE3, SGK1, SHC1, SIRT1, SLC9C1, SMARCC2, SOCS1, STK4, TGFA, TGFBR1, TGFBR2, TGM2, TLR4, TNFRSF11A, TNFSF13B, TRADD, TRIP10, TRPM2, TXNRD2, VEGFA

Column: 41467_2024_48953_MOESM6_ESM.xlsx-Table_S3-3-Unnamed_80
Genes (70): ABCC1, ACAN, ARF4, ASIC3, AVP, BRCA2, CASP2, CASP9, CAV1, CCL2, CCL5, CCR7, CD79B, CDKN2A, CNR1, CNR2, CTNNB1, DSPP, EIF4EBP2, F3, FHIP2B, GABRB3, GLI1, GSK3A, HIP1, HSFY1, IGF1R, IL17A, IL2RA, IL6, INPP5D, ITPR1, JAK1, LGALS3, MAF1, MAP2K6, MAPK1, MAPK3, MED13, MIOX, MLH1, MMP9, MPC1, MTDH, NEUROD1, NGF, NR5A1, PDGFB, PDPK1, PLCG1, PLCG2, POMC, PTEN, RASGRF1, RASGRP1, SHC1, SIRT2, SLC18A2, SOCS3, SRC, STAT5A, TGFA, TGM2, TH, TIAM1, TLR3, TNFSF13B, TSHR, TXN, VEGFA

Column: 41467_2024_48953_MOESM6_ESM.xlsx-Table_S3-3-Unnamed_81
Genes (77): ACTR1B, ADAM17, ADAMTS5, ADRA1A, ADRB2, ANXA6, APH1A, APOC3, BRCA1, CASP10, CASP3, CASP9, CCL1, CCL4, CD28, CD79A, CDKN2A, CEBPA, CNN1, CRYZ, CTSD, CXCL8, CXCR4, CYP19A1, EXTL1, FABP4, FASLG, FCGR1A, FGF4, GABRB2, GATA3, GNA12, GPR37, HMMR, HMOX1, HNF4A, HTR3A, ICAM1, ID2, IL12B, IL17A, IL1B, IL21, JAK2, KITLG, LGALS1, MAP2K6, MAPK1, MAPK3, MED12, MTOR, MYSM1, NTRK3, PDGFA, PIK3CB, PLCG1, PPARG, PTEN, PTK2B, REG3A, RHOA, SERPINB6, SHROOM3, SKP1, SOS1, SP1, STAT3, STAT5A, SYK, TAF7L, TGFA, TLR2, TPSAB1, TRADD, TYR, VEGFA, VHL

Column: 41467_2024_48953_MOESM6_ESM.xlsx-Table_S3-3-Unnamed_82
Genes (76): A2M, ADAMTS4, APOE, ASZ1, ATP5MF, BCL2, BECN1, BMI1, BRCA1, BRCA2, CASP8, CASP9, CCL19, CCL3, CCL4, CDK2, CDKN1C, CEBPB, CXCL9, CYP21A2, DRD2, EDN1, EDNRB, EEF2K, ERBB4, F2RL1, FADD, FGF2, FOS, GATA3, GNA13, GSK3B, HBEGF, HRAS, HTR1B, IL12B, IL17A, IL1A, IL1B, INS, ITPR1, JAK2, KITLG, KLK6, LEPR, MAP2K7, MAPK1, MAPK3, MAPK8, NCK1, NFKBIB, NTRK1, OPRD1, P2RX7, PACRG, PAX3, PDPK1, PIK3CA, PLAU, POLB, PPARG, PRDX2, PTGS2, PTPN11, RBPJ, SERPINA6, SERPINB5, SPIB, TBP, TENT4A, TFF3, TJP2, TNFRSF11B, TNFRSF17, TNNI3, UGCG

Column: 41467_2024_48953_MOESM6_ESM.xlsx-Table_S3-3-Unnamed_83
Genes (70): APOE, AREG, BCL2, BLNK, BMP4, BRCA2, CASP1, CASP6, CASP9, CD36, CD44, CDKN2A, DVL1, EBI3, EGLN2, EP300, EPCAM, ERBB2, FGF1, FGF8, FPR2, GNA11, GPNMB, HDAC5, HIF1A, HLA-DPB1, HRH2, HSD11B2, IFNB1, IGF1R, IL12A, IL5, INS, JAK1, KCNC1, KCNQ1, KIF1A, KIFAP3, MAP2K6, MAPK1, MAPK3, MET, MMP16, MMP7, MTOR, NAMPT, NFATC3, NOS2, NPM1, NRG1, P2RX5, PDK1, PECAM1, PLCG1, POMC, PPARG, PRDX6, PTHLH, RAPGEF1, ROPN1L, SHC1, SLC7A5, SOX2, SRC, STAT1, STAT3, TCL1A, TLR4, TNFRSF13C, VEGFA

Column: 41467_2024_48953_MOESM6_ESM.xlsx-Table_S3-3-Unnamed_84
Genes (76): ABCC1, ABL1, ACE, ADIPOQ, ADM, APOE, ATM, BRIP1, CASP7, CASP9, CAT, CCL15, CCL17, CCL5, CD40LG, CDKN2A, CDKN2C, CRH, CST2, CXCR4, DMD, EPHB2, ERBB2, ERBB3, ERBB4, FADD, FGF2, FOS, FSHR, FYN, GHRL, GLUL, GSTP1, HDAC6, HEY2, IDE, IGF1R, IL12A, IL17F, IL1B, ILK, INS, KCNC2, KISS1, KRAS, LARS2, MAPK3, MAPK8, MARVELD1, MCM7, MMP9, MTOR, NFATC2, NOS1, P2RX4, PARP1, PCK2, PDK3, PDPK1, PKD1, PRDX1, PRM1, PTGS2, RAC1, RAP1A, RAPGEF1, RIPK1, SHH, SPATA7, SRD5A1, STAT5A, TERT, TF, TNFSF11, UCN, ZAP70

Column: 41467_2024_48953_MOESM6_ESM.xlsx-Table_S3-3-Unnamed_85
Genes (70): ABCC1, ACVR1B, ADK, ARID1A, BOK, CCL2, CD14, CDKN2D, CFHR1, COL18A1, CTSB, CXCL2, CXCR3, CXCR5, CYCS, DMBT1, DSP, DVL1, ERBB3, ERBB4, FOXM1, FYN, GAS6, GHRL, GJA1, GNGT1, GNRH1, HEY1, HRH4, HTT, INVS, JAK3, LCK, LTF, MAP2K7, MAPK1, MAPK9, MEF2A, MMP12, MMP14, MYOZ2, NAMPT, NGF, OXT, P2RX3, PCK1, PLCG1, PLCG2, PPARG, PRL, PRM2, RGN, RIPK1, SELPLG, SHH, SIRT1, SOD1, SOX9, STAT5A, STK39, SYK, TACC1, TACR1, TIMP3, TLR9, TNFRSF14, TNFRSF17, TP63, VDR, XIAP

Column: 41467_2024_48953_MOESM6_ESM.xlsx-Table_S3-3-Unnamed_86
Genes (67): ADAM17, ALK, ARID1B, AVP, BDKRB1, CASP10, CASP3, CCR10, CD40LG, CDKN2A, CDKN2B, CDKN2C, COL4A5, CTNNB1, CX3CL1, CXCL8, CXCR4, DDIT4, DSE, DVL1, EGLN1, FYN, GHRL, GLUL, GNLY, GNRH2, GRK1, GRN, GSK3B, HSD11B1, HSD3B2, HTR1A, IGF1R, IL10, IL12B, IL20, IL21, IL4, IL6, IL6R, INHA, JAK1, JAK2, JAK3, KIF1B, KITLG, KL, MADCAM1, MAPK1, MAPK3, MAPK8, MCL1, NOS2, NR1I3, P2RX2, PALS1, PPARD, RAC1, SIX5, SOS1, SUFU, TIMP3, TMPRSS2, TNFSF10, TNFSF13B, VEGFA, VLDLR

Column: 41467_2024_48953_MOESM6_ESM.xlsx-Table_S3-3-Unnamed_87
Genes (64): BDKRB2, CCL11, CCL4, CCNE2, CCR2, CD14, CD36, CD44, CDK6, CDKN1A, CDKN2A, CDKN2B, CEBPA, CXCR3, CYP11A1, CYP2E1, DDR2, EP300, ERBB2, FGF7, FUS, GH1, GJA3, GSK3B, HSPB1, HSPD1, ICAM1, IFNA6, IL6, IL6R, JAK1, JAK2, KLK2, LTF, MAPK1, MAPK8, MC2R, MDK, MLH1, MMP2, MMP9, MTOR, NCK1, NEUROD1, NOS2, NTRK1, NUDT1, P2RX1, PAX8, PDPK1, PPARA, PRL, PTK2B, PTPRS, RAC1, RIPK1, RPS6KB1, SOS1, STAT3, TLR8, TNFSF10, TPSAB1, WWOX, ZBTB16

Column: 41467_2024_48953_MOESM6_ESM.xlsx-Table_S3-3-Unnamed_88
Genes (69): ADIPOQ, ADORA2B, BID, CCL16, CCL20, CCL5, CCNE2, CD79B, CDK4, CDKN2A, CEBPA, CLDN4, CRH, CRP, CSAD, CTLA4, CXCR4, DFFB, DRD1, DVL2, EIF4E, ENAH, EP300, ERBB3, FGF5, FOS, FXYD3, GAPDH, GJA8, GRIK2, GRM1, H2AX, HCRT, IL13RA2, IL22, IL6R, INS, JAK1, JUN, KCNQ4, KLK3, MAP2, MAP2K6, MAPK1, MAPK3, MMP14, NCK1, PARP2, PDPK1, PLCB1, PROX1, PTGER2, PTK2B, PTN, REG3A, REST, RET, RHOA, SEC14L1, SHC1, SRC, STAT1, STAT3, STAT5A, SYK, TGFBR1, TLR4, TRPV3, XDH

Column: 41467_2024_48953_MOESM6_ESM.xlsx-Table_S3-3-Unnamed_89
Genes (66): ACE, ACTA2, ADAM10, ADORA2B, AHSG, CASP3, CCL3, CCNE1, CD79A, CDK2, CDKN1A, CDKN1B, CDKN2B, CFHR3, CRP, CTNNA2, CTSB, CXCR3, CXCR6, DCC, DDR1, DRD2, EP300, F2, FCER1G, FOS, FOXA2, GNRH1, GRIK3, GRM3, HDAC3, HSD11B1, ILK, ITPR1, JAK1, JAK2, KCTD11, KRAS, LAMA5, MAP2K6, MAP2K7, MAPK1, MCL1, MEFV, MMP3, MSRB3, NAE1, PDPK1, PTGS2, PTH, RAMP1, SERPINC1, SHC3, SPAST, STAT3, STAT5A, STK11, STRADB, SYK, TCF7L2, TGFA, TGFBR2, TLR9, TNFSF10, TNFSF11, VRK1

Column: 41467_2024_48953_MOESM6_ESM.xlsx-Table_S3-3-Unnamed_90
Genes (60): ABCC2, ADIPOQ, ADORA2A, ATM, BCL2, BMI1, BRCA1, CA4, CASP9, CCNE1, CCR5, CDKN1A, CDKN2C, CHUK, COL18A1, COL4A6, CTNNB1, DFFA, FAM43B, FGF8, FN1, FOS, GAL, GAST, GBA1, GRM5, GSK3B, HBEGF, HMGCR, HMOX1, HSPA5, IFIH1, IFNA2, IL13RA1, IL6, JAK1, JAK2, KIDINS220, MAP2K7, MAPK3, MLH1, MMP26, NHS, NR1I2, PLCB1, POU5F1, PPARA, PPP2CA, PRL, PTGS1, RAC1, RHOA, SHC1, SRC, STAT3, TAC1, TNFRSF9, UBE2B, VEGFA, XIAP

Column: 41467_2024_48953_MOESM6_ESM.xlsx-Table_S3-3-Unnamed_91
Genes (60): ABCB1, ANGPT4, APOD, APOH, ARIH1, AVP, BDNF, BRCA2, BRMS1, CASP6, CD40LG, CDKN2A, CLDN7, CR2, CTSD, DAPK1, DRD5, EDNRA, HMGCR, IFNA1, IFNG, IL10, IL18, INS, JAK2, KIR2DL1, LIAS, LIMS1, MAPK1, MAPK3, MAPK8, MMP14, MSH2, MTOR, NEUROG1, NOS3, PARP1, PDGFD, PDPK1, PPARA, PRPH2, PTEN, PTGER4, PTGS2, PTH, PTK2B, PTPRO, RALGDS, RDH12, RPS15A, SMARCD1, SRC, STAT1, STAT5A, TGFA, TMPRSS2, TNFSF12, VEGFB, WEE1, ZAP70

Column: 41467_2024_48953_MOESM6_ESM.xlsx-Table_S3-3-Unnamed_92
Genes (58): ADAM17, AGT, ANGPT1, AREG, BARD1, CASP7, CASP9, CCL4, CDKN1A, CDKN1B, CHI3L1, CLPTM1L, COL18A1, CX3CL1, CXCL8, CYP4A11, DBF4, FOS, GABPA, GCGR, GLUL, IFNB1, IFNG, IL13RA2, IL1B, INS, JAK2, KIT, KLF6, KLK4, MALT1, MAPK1, MLH1, MMP9, NEUROG1, NEUROG3, NOS2, NOS3, NR3C1, PDPK1, PKD2, PLCG1, PLCG2, PPARA, PTEN, PTGER1, PTGER4, PTGS2, RNLS, SCIMP, SERP1, SMARCD2, STAT3, SUMO1, TGFA, TJP1, TNFRSF11B, TXNRD1

Column: 41467_2024_48953_MOESM6_ESM.xlsx-Table_S3-3-Unnamed_93
Genes (61): ADAM15, ANXA5, ARG2, ATXN7, BMP4, BRCA1, BUB1, BUB3, CAV1, CCL19, CCL2, CD40, CDKN1B, CDKN2A, CNR2, CTTN, CXCR2, CYP17A1, ERBB2, ERBB4, F2, FLCN, GRM4, GSK3B, IFNB1, INS, JAK2, JAK3, KIT, KLF6, KLK8, KNG1, LYL1, MDK, MME, MTOR, MYH9, NGF, NOS3, NR3C1, NRG1, P2RY13, PARP1, PDX1, PPARG, PTEN, PTGER2, PTGS2, ROS1, RPS6KB1, SELENOP, SHC1, SIRT1, SOCS3, SRC, STAT1, STAT3, TLR4, TLR6, TNFRSF13C, TNFSF10

Column: 41467_2024_48953_MOESM6_ESM.xlsx-Table_S3-3-Unnamed_94
Genes (58): ABCC1, ADAM10, ADAM2, BID, BMP2, BRCA2, CASP3, CCL2, CCNE2, CD46, CDKN1B, CDKN2A, CNR1, DLEU7, DVL1, EDNRA, ERBB4, FABP2, FABP7, FAF1, FLT1, FOS, GIP, GPBAR1, GRM5, GYS2, IFIH1, IL13, IL6R, INS, LTBR, MAPK8, MECP2, MET, MTOR, NAMPT, NOS2, NOS3, P2RY14, PTGER3, PTGS1, PTGS2, RAD50, RBM20, SHC1, SIL1, SOCS3, STAT3, SYK, TACR1, TGFBR1, TIMP3, TLR3, TNFSF10, TRMU, TTPA, XIAP, YWHAZ

Column: 41467_2024_48953_MOESM6_ESM.xlsx-Table_S3-3-Unnamed_95
Genes (50): ADAM17, APOA5, ARID1A, BMP7, CA2, CAMK2A, CASP1, CAV1, CCNE1, CCR9, CD44, CDKN1A, CHI3L1, COL18A1, CTNNB1, CXCR4, ERBB2, F2, F2RL1, FYN, HLA-DQB1, IFNGR1, IL33R, IL6, JAK1, KCNA1, KLK3, KRAS, MAPK8, MT3, MTOR, MYBL2, NAMPT, NGF, NOS2, NPY, NR3C1, P2RY11, PANX1, PARP1, PMEL, PTGS2, PTPRM, RAD51, SMARCD3, STAT1, STAT3, TRADD, WT1, XIAP

Column: 41467_2024_48953_MOESM6_ESM.xlsx-Table_S3-3-Unnamed_96
Genes (55): ADAM17, APEX1, AVP, BGN, BMI1, CA1, CC2D2A, CDKN1A, CDKN2B, COL11A2, CTNNB1, CUX1, CXCL8, CXCR3, CXCR4, CXCR5, DAPK1, DBH, DMWD, DSG2, EP300, ERBB3, F2, FGFR1OP2, FLT4, GNAI1, HBEGF, HCK, HMGA1, ID1, IL11, IL18, IL6R, ITGB1, JAK2, LRRC4, MAPRE1, MET, MMP9, MRC1, MTOR, NEDD9, NFE2L2, NOS1, NOS2, PARP1, PNPO, PTGS2, S100B, SNCAIP, SOD1, STAT1, TGFBR2, TIMP1, XIAP

Column: 41467_2024_48953_MOESM6_ESM.xlsx-Table_S3-3-Unnamed_97
Genes (53): ACIN1, ADAM17, ADM, ADORA2A, BGLAP, CASP3, CCL2, CD38, CD40LG, CDKN1B, CEP290, CHD5, CTNNB1, CXCR3, ELN, ENPP1, F3, FANCD2, FGR, FKBP1B, FOS, GHRL, GLI2, GNAI2, GRP, HCRT, HNF4A, ICOSLG, IFNGR2, ITGB1BP2, JAK1, KIT, KRAS, LAMC2, LYN, MAPK1, MAPK3, MAPK8, MBL2, MMP9, NOS2, PPARG, PTEN, PTGIR, PTGS2, SIRT1, SORL1, SRC, TIMP2, TLR4, TXNIP, VEGFA, WNT11

Column: 41467_2024_48953_MOESM6_ESM.xlsx-Table_S3-3-Unnamed_98
Genes (50): ACVR2B, ADAM17, BDNF, BMI1, CALR, CCL2, CDKN1B, CDKN1C, CNR1, CTNNB1, ERBB2, FAF1, FLT1, FPR1, GH1, GLI2, GNAI1, GNAI3, HBEGF, HSPB1, IFNB1, IFT57, IL17A, ITGB2, ITPR1, KCNK3, LLGL1, MADCAM1, MET, MSH5, MTOR, NAMPT, NEDD4, NGF, NOS2, NTRK2, OLR1, PDPK1, POLG, PPARG, PRPH, PTEN, PTK2B, RHOB, SAA1, SPTBN2, STRA6, TLR3, TMSB4X, TNFRSF1A

Column: 41467_2024_48953_MOESM6_ESM.xlsx-Table_S3-3-Unnamed_99
Genes (45): ASIC1, CASP8, CASP9, CCR6, CD40LG, CD44, CDKN1A, CDKN1B, CDKN1C, CTLA4, CTNNB1, CTSS, DEFB4A, DMD, EP300, FAM3C, GAB2, GAST, GHRL, GLI1, GRM1, IL1A, IMPG2, INS, KRAS, LTBR, MAPK1, MCL1, MTOR, NTRK3, P2RX7, PAWR, PLEC, PPARG, PTN, SIRT3, SIX1, SMARCC1, SOD2, SOST, SRC, STAT3, TGFA, TGFB1, TLR4

Column: 41467_2024_48953_MOESM6_ESM.xlsx-Table_S3-3-Unnamed_100
Genes (47): AKAP13, AOC3, AVP, BMPR1A, CD55, CDKN1A, CDKN1B, CHRNA10, CNGA1, COL4A3, CTSD, CTSG, CXCR6, ERBB4, FLT1, FLT3, FYN, GAPDHS, GLI2, HBEGF, IKBKB, IL17A, IL21, IL3, IREB2, MAPK9, MDK, MMP13, MNT, MYH6, NEUROD1, NOS2, NPY, NTRK1, OPRK1, PPARD, PTPN11, RAP1A, RPS6KB1, SERPINB5, SLC7A11, SMARCC2, SOD2, STAT3, TNFSF13B, TTK, VEGFA

Column: 41467_2024_48953_MOESM6_ESM.xlsx-Table_S3-3-Unnamed_101
Genes (48): BMI1, BMPR1B, CCL5, CD63, CDKL5, CDKN1A, CENPA, COL10A1, COL11A1, COL4A5, CRH, CTF1, CXCR4, CXCR5, FKBP4, FLT4, FOS, FOXA2, GAB1, GH1, GHRL, GLI1, GNA15, HSD11B1, ICOSLG, IL2, JAK3, KLF8, LTB, MALT1, MAPK8, MAPK9, MET, MLANA, PDPK1, PPARG, RAP1A, SERPINA3, SORT1, SRC, STAT1, TAC1, TLR4, TNFRSF13B, TPD52, VCAM1, VEGFA, ZEB1

Column: 41467_2024_48953_MOESM6_ESM.xlsx-Table_S3-3-Unnamed_102
Genes (44): ADIPOQ, AGT, CD34, CD40LG, CDC45, CDKN1A, CRP, CTNNB1, CXCL8, CXCR4, DVL1, EDNRA, EP300, FKBP6, FLT1, FMNL2, HOXD10, IL17A, IL1A, ING1, ITGAL, JAK1, MAPK3, MAPK8, MEF2C, MET, MMP12, MTDH, MYH7, NRG1, PPARG, RP2, RYR2, SGK1, SHH, SLC17A8, SPRY1, STAT1, STAT3, SYK, TGFB1, TIMP3, TRAF3IP2, VEGFB

Column: 41467_2024_48953_MOESM6_ESM.xlsx-Table_S3-3-Unnamed_103
Genes (44): ACVRL1, AIFM1, ASIP, AVP, BID, BMP4, BRAF, CASP1, CCL5, CDKN1B, CDKN2B, CTNNB1, CXCR4, EDNRB, ERBB2, FOXP3, FOXQ1, GAL, GLI2, HBEGF, IL24, JAK2, KLF6, KRAS, MAPK3, MASP1, MME, MMP13, MUTYH, NOS1, OTUB1, PANX2, PPARD, PTEN, PTH, RP1, SEMA4A, SERPINA1, STAT3, TERT, TLR2, TLR3, TNFSF13B, WNT7A

Column: 41467_2024_48953_MOESM6_ESM.xlsx-Table_S3-3-Unnamed_104
Genes (44): ACP3, APBA1, BAK1, BMPR2, CCL2, CCL5, CD40, CDKN1A, CEBPA, CTDSP2, CTNNB1, CXCL10, EP300, FBXO5, FLVCR1, FOS, GAD1, GLI1, GRM5, HBEGF, IL11RA, IL1B, IL33, ILK, INS, JAK1, KIF1B, LAG3, MAPK1, MAPK3, MCL1, MERTK, NPY, PARK7, POMC, PTEN, PTGER4, SERPINC1, SHH, SP1, SRC, STAT3, SUFU, TRPV4

Column: 41467_2024_48953_MOESM6_ESM.xlsx-Table_S3-3-Unnamed_105
Genes (43): ADRB1, ARID1A, C1QA, CCNE1, CD36, CD40LG, CEBPA, CKM, CRH, CXCL11, DEFB1, ELN, FLT4, FOS, GNA11, IKBKB, IL4, IL6, IMPDH1, INS, JAK1, JAK2, KCNC1, LPIN1, MAPK1, MAPK3, MAPK9, MLH1, MTOR, NEUROD1, PANX1, PLAUR, PLCB1, PTGER1, PTN, RAC1, SPTAN1, SRC, TBX2, TGFBR1, TRPV1, WNT7A, ZEB2

Column: 41467_2024_48953_MOESM6_ESM.xlsx-Table_S3-3-Unnamed_106
Genes (41): ADRB2, ANG, ARID1B, AURKC, BID, BUB3, CDK5, CDK5R1, CNR1, CTNNB1, CXCL12, EPGN, F2, FOS, FSTL1, HRAS, IL6, ING1, ITGB2, JAK2, MAPK1, MAPK8, MOG, MUTYH, NFKBIA, NMNAT1, NOS2, NOXO1, NR3C1, NTRK2, PLCB1, POU4F3, PTGER1, PTGER2, PTHLH, SRC, STAT1, TERT, TNFRSF13B, TPH1, VAV1

Column: 41467_2024_48953_MOESM6_ESM.xlsx-Table_S3-3-Unnamed_107
Genes (40): ADORA2A, AGT, AKR1C3, ALB, BID, BMP4, BUB1, CCL15, CDKN1A, CDKN1B, CDKN2A, CTSD, DCDC2, EP300, GAL, GAPDH, GLI1, GNA12, H1-7, HMGB1, HTR2B, IL27, JAK1, JAK3, KLF6, KRT18, MET, MTOR, NTRK3, PTEN, PTGS2, RETNLB, RRAS, S100A7, SLC16A1, SLC8A1, SRC, TGFBR2, XIAP, ZAP70

Column: 41467_2024_48953_MOESM6_ESM.xlsx-Table_S3-3-Unnamed_108
Genes (40): ADRB2, APCS, BCL2, CCL14, CDK2, CDKN1B, CDKN2A, CDKN2B, CPS1, CTNNB1, CX3CR1, ELN, EPHB2, F2, GHRH, GNA13, GNAI2, GYS2, HDAC1, HDGF, ICOS, IL6, INS, JAK1, JAK2, KIT, MAPK3, NTRK1, PKN1, PLCB4, PPM1D, PPP1CC, PTGS1, PTGS2, PTPRD, SCN8A, STAT3, TICAM1, UTS2, ZBTB17

Column: 41467_2024_48953_MOESM6_ESM.xlsx-Table_S3-3-Unnamed_109
Genes (38): ADRA1B, APEX1, APOA1, BECN1, CCL17, CCR3, CDKN1A, CDKN2A, CLGN, CXCL1, CXCL10, CYCS, F3, FHL2, HTR2C, IKBKB, IKBKE, IL6, ING3, INS, KCNQ1, KRAS, LMO3, MAPK1, MAPK9, MET, MGMT, PDPK1, PRPF31, PTGS2, PTK2B, RBL2, REN, S100A9, SPNS2, SRC, STAT4, TNFRSF13C

Column: 41467_2024_48953_MOESM6_ESM.xlsx-Table_S3-3-Unnamed_110
Genes (38): ADM, CCL13, CDK6, CDKN1A, CRK, CYP17A1, F2, FUT8, GAS6, HBEGF, HRAS, HSF1, IL33, ING4, JAK1, JAK2, KCNQ2, KITLG, KRAS, MAPK8, MAPK9, NFE2L2, OSM, PDPK1, PMP22, PPARG, PPIA, PTGER4, RP9, RYR3, S100A8, STAT3, STK4, SULF1, TGFB1I1, THBS2, TLR9, TMSB4X

Column: 41467_2024_48953_MOESM6_ESM.xlsx-Table_S3-3-Unnamed_111
Genes (34): AGT, CASP8, CDK6, CXCR2, CXCR4, EP300, EPHB4, EPO, ERBB3, FAS, FPR1, GRP, HBEGF, IL17A, JAK1, KCNQ3, MAPK8, MET, MYO9B, NFE2L2, NOS3, ODC1, PLAUR, PTEN, PTGER2, PTGS2, RP1L1, SRC, STAT3, TEKT2, TLR4, TLR8, TNFRSF13B, WWOX

Column: 41467_2024_48953_MOESM6_ESM.xlsx-Table_S3-3-Unnamed_112
Genes (37): ADAM17, ADM2, ANKRD35, ARHGEF7, C1QA, CDK4, CSF3, CSRP3, CTNNB1, CXCL10, CXCR4, ENPP1, F3, HMGB1, ITGB1, JAK2, KCNQ5, MAPK3, MTOR, MVK, NAMPT, NGF, NPY, PDE4B, PIK3CA, PIK3CG, PMS2, PTGER3, PTGS2, REN, SEPTIN7, SMARCD1, SOD1, SPRY1, SRC, TLR4, TNFSF13B

Column: 41467_2024_48953_MOESM6_ESM.xlsx-Table_S3-3-Unnamed_113
Genes (35): BGLAP, CASP3, CD44, CDK4, CRB1, CSF2, CTNNA2, CXCR3, ERBB4, F2, FLT3, GNAI1, HSD17B4, IFNG, IGFBP1, IL17A, KIT, MAPK1, MAPK8, MC4R, MTOR, MYCL, NFE2L2, NGF, NPY, PDCD1, PLP1, POU5F1, PTEN, PTGER2, RTN4, SGK1, SMARCD2, SRC, TGFA

Column: 41467_2024_48953_MOESM6_ESM.xlsx-Table_S3-3-Unnamed_114
Genes (33): ACP3, AIFM1, ATM, BCL3, CAMKK1, CD69, CTNNB1, CXCL12, CXCL8, CXCR4, DLK1, ENPP1, ERBB2, FLT1, FST, GHRH, GHRL, GSK3B, GUCA1B, HIF3A, HRAS, ITGA2B, KIT, MAPK3, MRC1, POMC, PTN, RAC1, SOD1, SRC, TBX3, TLR4, TRPC1

Column: 41467_2024_48953_MOESM6_ESM.xlsx-Table_S3-3-Unnamed_115
Genes (36): APPL1, CCL2, CDK2, CDKN1B, CRX, CTLA4, CTNNA1, CXCL8, CXCR3, EP300, ESR1, F2RL1, FABP7, FLT1, FOXA2, GNAI2, HRAS, HTR2A, IL17A, IL2RA, INS, MLYCD, MYCN, NCAM1, NF1, PLCB1, POMC, PPM1D, PTGS2, S100A8, SHC1, SRF, TIMP3, TNC, TNF, XDH

Column: 41467_2024_48953_MOESM6_ESM.xlsx-Table_S3-3-Unnamed_116
Genes (34): ADAM17, ATM, BID, CAMKK2, CCL5, CD86, CDKN1A, CIB2, COL11A1, CXCL13, CXCR4, EGFR, ESR2, GHRH, GSK3B, HIP1, HMGCR, HTR2B, ID4, JAK1, KLK1, MAOB, MAPK1, MAPK3, MLPH, NRP2, P2RX7, PDE4A, PDGFRA, PPARG, SMARCD3, TSPO, TST, TULP1

Column: 41467_2024_48953_MOESM6_ESM.xlsx-Table_S3-3-Unnamed_117
Genes (33): ADAM17, ANKRD1, CCL3, CDK1, CDKN1B, CEBPA, EP300, EPHB1, EPO, FABP5, HAND2, HDAC2, IL17F, JAK2, LIN28B, MAPKAP1, NES, NOS2, PHLDA1, PLG, PPARG, PTGER1, PTGS2, PTK2B, PYGO2, SHC1, TBX21, TIMP1, TNF, TNFAIP8, TNFRSF11B, TXNIP, XDH

Column: 41467_2024_48953_MOESM6_ESM.xlsx-Table_S3-3-Unnamed_118
Genes (31): APPL1, CAT, CCL2, CSF3, CTNNB1, CTSG, CX3CL1, EMD, FLT4, FYN, GHRL, GNAI3, GSR, ILK, INS, ITGA6, KCNA1, KIT, LDLR, LRRK2, MAPK1, MAPK3, PECAM1, PPARG, RPGR, SRC, TDRD1, TGFB3, TGFBI, TMPRSS6, ZNF202

Column: 41467_2024_48953_MOESM6_ESM.xlsx-Table_S3-3-Unnamed_119
Genes (33): ADM2, CCNA1, CCNE2, CCR5, CD44, CD46, CDKN1B, CSF2, CTNNB1, DEPTOR, DGCR8, FOXO3, GUCA1A, HGF, HSD17B10, HSD3B2, JAK1, JAK2, JAK3, LTF, MEOX2, NOS2, NR1I2, P2RX4, PTEN, PTK2B, PTN, REL, REN, RPS6KA5, TGFB2, TNFRSF11B, TRH

Column: 41467_2024_48953_MOESM6_ESM.xlsx-Table_S3-3-Unnamed_120
Genes (34): ACACB, AFP, ALK, ANG, CAMP, CCL11, CD40LG, CD44, CD59, CSF1, CXADR, DCT, EPHB3, GAS6, GLI2, GNA15, GSTP1, HMGB1, JAK1, KDM1A, KNG1, MAPK1, MTTP, NAT2, NPNT, NTF3, POLH, PTEN, PTGS2, RNASEL, TGFB1, TRAF1, TRPV4, USH1C

Column: 41467_2024_48953_MOESM6_ESM.xlsx-Table_S3-3-Unnamed_121
Genes (32): ALOX15, ANGPTL1, AOC3, ATR, BCL2L1, CCNE1, CD55, CD80, CDKN1A, CTSC, EPHB2, ERCC6, F2RL3, GDF15, GNAI1, GRIK3, GSK3B, INHBA, INS, JAK1, JAK2, MAPK9, MYH14, ODC1, OGG1, RLBP1, TBXA2R, TIMP3, TMOD1, TRPV1, TTR, WASL

Column: 41467_2024_48953_MOESM6_ESM.xlsx-Table_S3-3-Unnamed_122
Genes (30): ALK, APEX1, AURKA, BDKRB2, CBS, CD44, CST3, DNMT1, GCG, GDF15, GLI1, JAK1, KIF11, KLC1, MAPK8, MAPK9, MEF2A, MSMB, MYH15, NQO1, NRF1, NRP1, PRICKLE1, PTGER2, SELE, TERT, TGFB1I1, TNC, TRPV1, VDAC1

Column: 41467_2024_48953_MOESM6_ESM.xlsx-Table_S3-3-Unnamed_123
Genes (29): ADIPOQ, AIFM1, BCL2L2, CALB1, CCL8, CDKN1B, CLU, CTNNB1, CXCL1, DDR2, EGLN1, ENG, ESR2, GCG, GRP, HOXD10, IL22, JAK2, MAPK8, MET, MYH10, NCAM1, NCK1, PDE4A, SLC8A1, SUMO1, TIMP2, VCAM1, WNT5A

Column: 41467_2024_48953_MOESM6_ESM.xlsx-Table_S3-3-Unnamed_124
Genes (28): ADIPOQ, AGT, ATXN2, CDKN1A, CRISP2, CRP, CTNNB1, DDR1, DSP, EP300, EPHB4, GLI3, GNA11, IL32, MITF, MYD88, NPY, NRP1, PLCB3, PTGER4, PTGS2, RHO, TECTA, TIMP1, TNF, TNFRSF11B, VCAM1, XPO4

Column: 41467_2024_48953_MOESM6_ESM.xlsx-Table_S3-3-Unnamed_125
Genes (30): AGT, ATOH1, CASP9, CD44, CNR2, CXCR6, EGFR, EP300, FOXO3, GPT, GRP, GSK3B, GSTP1, IFNA2, IL22, ILK, JAK2, KMT2E, MAPK3, MAPK8, MEF2C, NPY, NTRK1, PDE6B, PPARA, SELP, SLC9A3, TAC1, UBQLN1, VCAM1

Column: 41467_2024_48953_MOESM6_ESM.xlsx-Table_S3-3-Unnamed_126
Genes (29): ACAT1, ATP8A1, CCL11, CCL7, CD40, CRP, CXCL12, CYP3A4, EGFR, FBXO5, FOXP3, GLI1, HEY1, IFNB1, LMNA, MUC5B, NOS1, NOS3, OPHN1, PDE6A, PLCB1, PRKG1, PTEN, SCNN1G, SRA1, STAT1, TECTB, TRAF6, UCHL1

Column: 41467_2024_48953_MOESM6_ESM.xlsx-Table_S3-3-Unnamed_127
Genes (27): ADIPOQ, ADM, AIF1, ANXA7, CCL2, CNR1, CREM, CST6, CTNNB1, CXCL16, CYP7A1, EP300, ESAM, ESRRB, FLT1, IDH3B, INS, ITGA10, KIF1A, MAPK1, NOS3, PPIA, SCNN1B, SHC1, SRC, STAT1, STAT3

Column: 41467_2024_48953_MOESM6_ESM.xlsx-Table_S3-3-Unnamed_128
Genes (27): ADIPOR2, ADM2, AGAP2, ARG1, ATF7IP, CASP4, CX3CR1, EYA4, FAS, FLT1, FYN, GNA12, GSTT1, HRAS, IFNA2, LPA, NOS3, NR3C1, NRAS, PTGS1, PTGS2, RAC1, SMAD5, SUFU, TBX21, TGFA, WT1

Column: 41467_2024_48953_MOESM6_ESM.xlsx-Table_S3-3-Unnamed_129
Genes (26): ADGRV1, ADM2, BRCA1, CCL11, CDKN1B, CXCL12, CXCR4, CYP19A1, DPP4, EFNB2, EP300, FPR1, JAK1, LPL, MAP2, MAPK3, MME, MTOR, NLRP3, NOS2, PTEN, PTGIS, PTGS2, ROCK1, SERPINB1, TSPO

Column: 41467_2024_48953_MOESM6_ESM.xlsx-Table_S3-3-Unnamed_130
Genes (26): ACACA, ARG2, BRCA2, CD59, CRCP, CYP17A1, DCN, FAP, GZMB, IFNB1, JAK2, KLHL10, MAPK1, NOS3, NPY, OGG1, PGRMC2, PLAU, PLG, PPID, RXRA, SPP1, SPTAN1, TIMP3, TYRP1, WFS1

Column: 41467_2024_48953_MOESM6_ESM.xlsx-Table_S3-3-Unnamed_131
Genes (25): ACAT2, AHR, AREG, ATP8B1, BMI1, CASP3, CCL5, CDKN1A, CHRNB2, CXCR2, CXCR4, EPO, FLT4, HSPD1, JAK3, LPP, MME, MYH13, PARP1, PRND, RAC1, RELN, SCN8A, SOD2, STAT3

Column: 41467_2024_48953_MOESM6_ESM.xlsx-Table_S3-3-Unnamed_132
Genes (24): APH1A, CDH2, CSF3, CTNNB1, CX3CR1, CXCR1, CYP11A1, EP300, EPM2A, GAST, GHR, GNA13, HK2, IL12RB1, IL17A, MELTF, NR3C1, PARP1, PDE4D, PLAT, SMN1, STAT3, TBCE, TNF

Column: 41467_2024_48953_MOESM6_ESM.xlsx-Table_S3-3-Unnamed_133
Genes (21): ALOX5AP, ATP1A1, BGN, F2R, FGF1, GSTP1, GZMA, KIF1B, LOXHD1, MAPK3, MDK, NPY, NPY1R, NTF3, PTEN, PTGS2, ROCK1, ROR2, SOCS3, STYX, TGFB1

Column: 41467_2024_48953_MOESM6_ESM.xlsx-Table_S3-3-Unnamed_134
Genes (23): CASP1, CCL4, CSF1, CSPG4, CXCR2, EGFR, F2, FGF2, GNAI1, GPC3, HGF, NR1H4, OSM, PAIP2B, PDGFRB, PLAUR, POU3F4, PTK2B, SEMA3F, SHH, TERT, TIMP3, XDH

Column: 41467_2024_48953_MOESM6_ESM.xlsx-Table_S3-3-Unnamed_135
Genes (22): AGER, CACNB2, CASP1, CCL2, COMT, CXCR4, CYBB, ERBB2, ERBB4, GC, GNAI2, HMGCR, IL4R, ITGA2B, MSX1, PLXNB1, PPARG, PTK2B, SBF1, SMN2, SOD3, TRPV1

Column: 41467_2024_48953_MOESM6_ESM.xlsx-Table_S3-3-Unnamed_136
Genes (22): CCL19, CCL3, CD36, CTSL, DIAPH1, DMBT1, EDNRB, EPOR, ERBB2, FBXW7, GHRL, HP, HSPD1, MAPK1, MTOR, NGF, PRPH, RAF1, RORA, SPP1, TSC2, USP26

Column: 41467_2024_48953_MOESM6_ESM.xlsx-Table_S3-3-Unnamed_137
Genes (24): CCL2, CCL3, CRP, CYP19A1, ERBB3, F5, GPX4, HCK, HSD11B1, ITGAM, KCNH2, MSMB, NFKB1, PDGFRA, RPS6KA1, SMAD3, TAC1, TFAP2A, TGFB1, TIMP1, TMIE, TSC1, UCP2, USF2

Column: 41467_2024_48953_MOESM6_ESM.xlsx-Table_S3-3-Unnamed_138
Genes (24): ADIPOQ, APAF1, ASIC1, CAST, CD163, CD38, CST3, CXCR2, DCN, IFNB1, IGFBP1, IL17A, ITGB1, JAK2, MAPK1, MPO, RELA, SLC9A6, SMAD9, SOD1, SYNJ2, TGFB2, TGM2, TIMP2

Column: 41467_2024_48953_MOESM6_ESM.xlsx-Table_S3-3-Unnamed_139
Genes (23): ADAM19, CDKN2C, CSF2, DNMT3A, EGLN2, ESRRA, GDF15, GDNF, GNA11, HRAS, IGFBP6, MAPK8, MMP8, MYD88, NOS2, PKD1, SCN8A, SERPINB7, SOD2, TBP, TNF, TNFRSF14, UBE2C

Column: 41467_2024_48953_MOESM6_ESM.xlsx-Table_S3-3-Unnamed_140
Genes (23): ADAM17, ANGPT2, CDKN2A, CHRNA4, CPT1A, CXCR1, CXCR4, DCN, HDAC1, HSPA2, IGFBP5, ILDR1, LCN2, MBL2, NOS2, NTRK2, PPARG, RARRES2, SLC9A1, TAF15, TFPI2, TNC, TRPC6

Column: 41467_2024_48953_MOESM6_ESM.xlsx-Table_S3-3-Unnamed_141
Genes (23): CAT, CDKN2C, CHRM1, CLRN1, CNR1, CXCR4, DRC9, FOXP3, HGF, HLA-DPB1, IFNAR1, ITGA4, JAK1, JAK2, LAMA2, MFN2, MGMT, PEBP1, SLC13A5, SOD2, SORT1, TRPC4, VCAM1

Column: 41467_2024_48953_MOESM6_ESM.xlsx-Table_S3-3-Unnamed_142
Genes (20): CD274, COL4A3, CXCL10, EGFR, ETV5, FSCN2, GREM1, GSTO1, HDAC2, INHBA, JAK2, MAPK3, MMP2, NTRK1, PDE5A, PPARA, S1PR2, SLC1A1, TRPC5, WT1

Column: 41467_2024_48953_MOESM6_ESM.xlsx-Table_S3-3-Unnamed_143
Genes (22): ADAM17, ADORA3, CCL16, CTNNB1, CXCL12, DGAT2, DNMT1, DYNLT2, GHRL, KMT2A, MAPK1, NOS1, NRAS, PLA2G2A, PPARG, S100B, SLC1A2, STAT1, STAT3, TNFRSF10D, TRPC3, WT1

Column: 41467_2024_48953_MOESM6_ESM.xlsx-Table_S3-3-Unnamed_144
Genes (21): AHSG, CCL2, CDKN2A, COL4A3, CTNND2, CUL4A, CXCL13, EFNB2, ENG, FGFR3, HGF, JAK1, LAMA4, MMP3, MYCN, PLAU, PLAUR, PTX3, RNASE2, SPP1, TNFRSF10A

Column: 41467_2024_48953_MOESM6_ESM.xlsx-Table_S3-3-Unnamed_145
Genes (21): AXL, BCL2L11, CAV1, CD40LG, CTPS1, ELOVL6, F3, FAS, FGFR2, JAK2, MAPK1, RORC, S1PR3, SAA1, SELE, SLC1A3, SOD1, SP1, SRF, SYK, TXNIP

Column: 41467_2024_48953_MOESM6_ESM.xlsx-Table_S3-3-Unnamed_146
Genes (19): ADCYAP1, ATP2A2, CD59, CDH5, CDKN2B, CRP, DGAT1, DUSP26, ESR1, FAS, FASLG, KCNE1, KLRD1, MAP3K5, MTOR, PPARG, PTPN11, SRC, UBE3A

Column: 41467_2024_48953_MOESM6_ESM.xlsx-Table_S3-3-Unnamed_147
Genes (19): APOA5, ATP1A3, ATP8A2, CDKN1B, DLK1, ELMO1, ESR2, FGF4, FKBP4, HDAC6, LDB3, OLR1, P2RX7, PAK1, PLP1, POSTN, RIOX2, SP2, STAT3

Column: 41467_2024_48953_MOESM6_ESM.xlsx-Table_S3-3-Unnamed_148
Genes (20): ABCG2, ADRA2B, ASPM, AVP, CAST, CD55, CDH3, CNTN2, GAP43, GDNF, H2BW1, IL11RA, IRAK4, NPPC, NR1H3, OGG1, SERPINC1, TNF, TPMT, TTN

Column: 41467_2024_48953_MOESM6_ESM.xlsx-Table_S3-3-Unnamed_149
Genes (18): ACTC1, APOA4, CCND1, CREB1, DNAJC11, HBEGF, IFNG, IL27, KLF8, MT-ATP6, NR1H4, PLAUR, PTAFR, RAF1, SEZ6, SMAD2, TNFRSF9, VAPB

Column: 41467_2024_48953_MOESM6_ESM.xlsx-Table_S3-3-Unnamed_150
Genes (19): ACTG1, CDH2, CSPG4, CX3CR1, EPGN, EPO, F2, GNAQ, GNB2, HDAC2, HGF, MMP9, NR3C2, PDE3A, PPARD, RAD51, SLC9A1, TNFRSF4, VGF

Column: 41467_2024_48953_MOESM6_ESM.xlsx-Table_S3-3-Unnamed_151
Genes (18): AP3M2, BIRC5, CALCA, CDH1, CRP, ECE1, EPHX2, ESPN, FKBP5, GIP, GPX1, INS, KLF6, MERTK, PAGE1, PIGR, SLC26A8, XIAP

Column: 41467_2024_48953_MOESM6_ESM.xlsx-Table_S3-3-Unnamed_152
Genes (18): ALS2, CACNA1D, CD82, CDKN1B, CYBA, KCNA5, KIT, LPL, MDM2, MMP2, MNS1, MTOR, NSD2, PTAFR, RAF1, SPP1, THBS2, TNFRSF1A

Column: 41467_2024_48953_MOESM6_ESM.xlsx-Table_S3-3-Unnamed_153
Genes (19): BMP7, CCNE2, CSF1, CTNNB1, CUL3, DDX1, EIF2AK2, GHRH, HTR3A, IDH1, IL25, NCDN, NOL3, PKN1, PLN, PTEN, SALL1, SLC30A1, SPEM1

Column: 41467_2024_48953_MOESM6_ESM.xlsx-Table_S3-3-Unnamed_154
Genes (19): ABHD12, CAPN1, CATSPER2, CCNE1, CD81, ESR1, F2RL1, FAM107A, GSTP1, HP, IL17A, IL3, IRAK4, P4HB, POSTN, PTEN, SGCD, SLC2A4, THBS1

Column: 41467_2024_48953_MOESM6_ESM.xlsx-Table_S3-3-Unnamed_155
Genes (18): ADORA1, AGER, CALR3, CDH23, CHIT1, DDIT3, FGF2, GH1, HMGCR, MAPK8, MET, MMP9, PGF, PIK3CD, SLC1A2, THBS1, TNC, TYRO3

Column: 41467_2024_48953_MOESM6_ESM.xlsx-Table_S3-3-Unnamed_156
Genes (16): ANG, CATSPER1, CYP2C19, DSCAM, F2R, FABP4, HMGCR, KRAS, MET, MPO, NDP, OPA1, PLG, PROC, TNFRSF1A, TNFRSF1B

Column: 41467_2024_48953_MOESM6_ESM.xlsx-Table_S3-3-Unnamed_157
Genes (19): AHR, AIFM1, AVP, CATSPER4, CD44, CRK, GH1, HGF, IGF1R, IL2, KCNH2, KLF6, NPPC, PDZD7, PLG, PTGS2, SELP, TNC, TNFSF13B
